Paper: PMC5313505
Gene lists read by software from the paper's tables and supplementary files (Rummagene). Names were converted to human gene symbols, whatever the organism studied; row order is not kept.

Column: fimmu-08-00163.nxml--Unnamed_0
Caption: not statistically significant (medium p = 0.085, DBP p = 0.083, PvMSP119 p = 0.0**6**)  Cytokine, chemokine, and growth factor concentrations in peripheral blood mononuclear cell supernatantsUEGFCCL11FGF-basicG-CSFGM-CSFHGFIFN-αIFN-γIL-10IL-12IL-13IL-15IL-17IL-1βIL-1RaIL-2IL-2RIL-4IL-5IL-6IL-7CXCL-8IP10CCL2CXCL9CCL3CCL4CCL5TNFVEGF
Genes (20): IL6R, CCL2, IL6, IL17A, IL15, CCL3, CXCL9, IL13, EGF, IL2, IL10, IL4, CCL5, TNF, CCL11, CCL4, IL5, IL7, VEGFA, HGF
